Paper: PMC10101855
Gene lists read by software from the paper's tables and supplementary files (Rummagene). Names were converted to human gene symbols, whatever the organism studied; row order is not kept.

Column: 41388_2023_2632_MOESM4_ESM.xlsx-Supplementary_Table_3-Supplementary_Table_3_Primer_sequences
Caption: performed in triplicate. The primers used for real-time PCR are described in Supplementary Table **3**  Supplementray table 3
Genes (14): ADM2, ASNS, ATF4, DDIT4, GPT2, L2HGDH, MTHFD2, PHGDH, PSAT1, RPL27, SLC1A4, SLC7A11, SLC7A5, TRIB3
